Paper: PMC13814811 (part 2 of 2)
Gene lists read by software from the paper's tables and supplementary files (Rummagene). Names were converted to human gene symbols, whatever the organism studied; row order is not kept.

Column: 41417_2026_1084_MOESM8_ESM.pdf-50-ENSG00000187630
Genes (51): SIDT2 RPSA RPL34 VPS35L RPL29 MAPK13 NDUFC1 ANKRA2 AGTRAP ZBTB7A CLK4 MICOS13 KIF13B PEX39 PHF1 VPS37A RPS29 SLC10A3 UQCC2 ZBTB42 ADK LGMN GSTK1 MPG NPC2 CFAP68 CHMP2A TMEM59 NAGLU ZFP36L1 HCFC1R1 WASHC3 ATP6V0D1 SERGEF NENF BIN3 AEBP2 TPST2 TMEM101 OCEL1 SQSTM1 ARPC3 GNPTG ATP6V1A PARP4 GINM1 IFNGR1 PSAP MTM1 LONRF1 HAUS4

Column: 41417_2026_1084_MOESM8_ESM.pdf-50-DHRS4L2
Genes (52): NAGLU HCFC1R1 PEX39 CLK4 ZBTB7A IFNGR1 MAPK13 LGMN SLC10A3 GSTK1 NDUFC1 GNPTG BIN3 KIF13B CHMP2A RPL29 ZBTB42 ADK ATP6V0D1 SERGEF NENF NPC2 TMEM101 AEBP2 SIDT2 UQCC2 CFAP68 PSAP ZFP36L1 MTM1 ANKRA2 VPS35L AGTRAP RPL34 RPSA VPS37A PHF1 TMEM59 CAST OCEL1 TPST2 WASHC3 MICOS13 SQSTM1 RPS29 LONRF1 GINM1 PARP4 ATP6V1A MPG ARPC3 HAUS4

Column: 41417_2026_1084_MOESM8_ESM.pdf-51-ENSG00000228172; 41417_2026_1084_MOESM8_ESM.pdf-51-Unnamed_0
Genes (54): CLN8 LTBP3 TMEM54 MAN2B2 PPP3CC PPP2R2A INF2 IPMK PEX11B TRIM14 VPS36 ZNFX1 HDAC10 VASP HPS6 CCDC122 GRN ZDHHC7 TEF GGACT FAH SUCLG2 CYB561D2 MYOF MPC1 PML ERO1A ABHD4 DORIP1 RSPH3 TOM1 CISD1 PLEKHG3 RNASEL PXN SLMAP IL10RB PPP1R3D ABCD1 ZBTB47 SPATA20 FYCO1 SYPL1 SGSH EOGT ALDOA SLC10A7 TOR1AIP1 ZYX CDC42EP4 NDST2 ARID5B BCL6 LIPA

Column: 41417_2026_1084_MOESM8_ESM.pdf-52-ENSG00000196776; 41417_2026_1084_MOESM8_ESM.pdf-52-CD47
Genes (46): TMEM140 CES2 EPS8L2 GADD45A FBXO8 ECHDC2 PPP1R13L DNAJB14 PNPLA4 ENTPD4 C8orf58 DCTD CCDC134 NDUFA13 ITPRIPL2 DENND6B IRF2 L3HYPDH RPS6KA1 NCK1 TACC2 CD164 ERLIN1 MRPL54 PI4K2A NPTN CCDC6 FTL NOP53 TSHZ1 CFAP184 ETFBKMT MSRB1 ARAP3 PARP14 FBXO6 PXK TRIM35 PGAM1 EFHD2 PYGB OSBPL7 FAM174A ABHD14A ARRDC2 SLC38A6

Column: 41417_2026_1084_MOESM8_ESM.pdf-53-ENSG00000227946; 41417_2026_1084_MOESM8_ESM.pdf-53-Unnamed_0
Genes (53): CLSTN1 ABCB10 MAN2A1 FBXL8 PLEC SMIM29 CDK18 TSPO SMDT1 ALDH6A1 PSME1 ING2 MAPRE3 ZFYVE21 ZNF655 TMEM219 TMEM42 LYST TNFRSF10B SLC67A1 PLXNB2 JOSD2 FHIP2B GUK1 SPSB2 CHD9 TRIQK CDC42BPA C16orf86 PRSS36 KCTD9 TUBG2 EFR3A PPP2R5A CHPF IMPDH2 GSN RIOK3 SP100 CLCN3 CCDC159 BNIP3L PPP3CA INAFM1 TMEM175 ESD NHLRC3 CTDSP1 TRERF1 WDR25 ASL GSTO2 KLHL21

Column: 41417_2026_1084_MOESM8_ESM.pdf-54-ENSG00000146416
Genes (41): RND3 DENND2D NAAA LITAF CCDC146 LTBP4 NIPAL3 LGALS3 SPRYD7 PKM NFKB1 MVK ABCB6 TRADD DHRS12 TMEM192 ABCA2 SSPN GPX1 MPPE1 ARL6IP5 GMDS CD151 P4HA1 TCEAL1 LMF1 SERF2 FAM162A C10orf143 MAP3K6 TMEM129 SLC27A1 SH3BGRL PPP1R13B PIEZO1 TRIOBP PIGB LARP6 COX14 CAMK2D WWC2

Column: 41417_2026_1084_MOESM8_ESM.pdf-54-AIG1
Genes (42): ABCA2 TMEM129 SLC27A1 MVK NIPAL3 PIGB GPX1 PIEZO1 TRADD ARL6IP5 CCDC146 DENND2D LMF1 P4HA1 SH3BGRL LTBP4 TRIOBP NAAA CAMK2D WWC2 NFKB1 SPRYD7 NPEPL1 ABCB6 LITAF GMDS TMEM192 PKM RND3 LARP6 MPPE1 COX14 DHRS12 FAM162A TCEAL1 SERF2 MAP3K6 PPP1R13B C10orf143 CD151 LGALS3 SSPN

Column: 41417_2026_1084_MOESM8_ESM.pdf-55-ENSG00000050405; 41417_2026_1084_MOESM8_ESM.pdf-55-LIMA1
Genes (47): POFUT3 EEA1 CXXC5 ANXA2 HSPB1 FADD PDLIM7 JADE2 KIZ C3orf52 CST3 TIPARP MTARC2 DENND3 TKT SERTAD1 DRC9 CHKB IL4R TTC38 FBXO4 FLYWCH1 RILPL2 DNAJB4 ELK4 ACSS2 PTK2B SLC8B1 MOCOS ANKRD9 PAM ACY1 HFE DHX58 NAT1 ENTPD7 TMEM63A NUDT14 FGR NAP1L5 HDAC11 LNPEP LHPP YPEL3 CBR1 CBX7 RNF213

Column: 41417_2026_1084_MOESM8_ESM.pdf-56-ENSG00000123179; 41417_2026_1084_MOESM8_ESM.pdf-56-EBPL
Genes (42): TYSND1 PLBD1 ILDR1 LAP3 DPP7 ZNF846 TMEM144 NEIL1 TMEM205 GPR135 ARSA SOX18 LGALS3BP SGPP1 UBXN8 ALPK1 CLYBL GAA FBXL15 SH3D19 HEXA INAFM2 ROM1 IGIP ACSL1 ANKRD37 STN1 PPP1R3B PDLIM1 SGMS2 SLC9A1 GPR157 REEP5 FBXW4 CDRT4 TMC8 BTN3A2 SWSAP1 FLT3LG BTN3A3 TNFRSF10A STYK1

Column: 41417_2026_1084_MOESM8_ESM.pdf-57-ENSG00000161642; 41417_2026_1084_MOESM8_ESM.pdf-57-ZNF385A
Genes (45): LRP10 MARVELD1 CRTAP TMEM35B PTPRU GALE MYL4 GOLGA8H MARCHF3 ABCA7 TRIP6 CCPG1 ARHGEF5 FBXL17 TPT1 LAD1 LGALS8 AOPEP PIK3IP1 ITGAV INPP5D RPLP1 RHBDF1 LMF2 MPZL2 SIAE MYO5C STARD10 SEMA4A NAGS SFXN3 BAK1 SLC37A2 PYCARD MIA2 TTC23 NFIA TAPBPL TSC22D3 PPARA IL18BP RASSF5 GUCY2C RNLS PER2

Column: 41417_2026_1084_MOESM8_ESM.pdf-58-ENSG00000147459
Genes (42): TRIM2 EFNA1 MGST1 IZUMO4 ERICH6B SLC35D1 PRXL2A KCTD11 PSME2 ARHGEF6 AMT MGMT SLC25A23 STOM TAP2 STING1 SARAF SLC23A3 TEX264 TVP23A PHLDA3 CROT SLC26A1 C4orf33 LENG9 RCBTB2 SLC23A2 CARD6 MIPOL1 LEPR PHF11 EVA1B S100A13 SLC46A3 MMP24OS TSPAN5 SLC35A1 MTUS1 CCRL2 DBP ABHD14B ACADSB

Column: 41417_2026_1084_MOESM8_ESM.pdf-58-DOCK5
Genes (43): ACADSB TAP2 RCBTB2 LENG9 SLC26A1 MGST1 ABHD14B EVA1B SLC35A1 PHLDA3 MGMT STING1 DBP PRXL2A TRIM2 TEX264 PSME2 C4orf33 IZUMO4 STOM TVP23A MTUS1 MIPOL1 CROT SARAF S100A13 MMP24OS AMT SLC25A23 EFNA1 CARD6 ERICH6B LEPR SLC23A3 KCTD11 PHF11 CCRL2 SLC46A3 SLC35D1 TSPAN5 CYB561D2 SLC23A2 ARHGEF6

Column: 41417_2026_1084_MOESM8_ESM.pdf-59-ENSG00000204261
Genes (36): ZNF404 GADD45B HLA-E PLEKHH2 HERC3 GNMT GSTO1 RGL1 UNC93B1 B2M GLRX KLF2 RASIP1 GPX8 TMED7-TICAM2 ARRDC4 PLB1 DGLUCY ASPH PRICKLE4 MECOM UBL3 CEP126 LAMA5 CD46 CIB1 FSIP1 CCDC88B CASP10 B3GNT9 S100A16 BLVRB CPEB3 GLUL TMEM141 RIPK3

Column: 41417_2026_1084_MOESM8_ESM.pdf-60-ENSG00000231925
Genes (41): TRIM47 PRRG2 SLC25A20 CYB5R1 CHADL PERM1 IL15RA PLXDC2 CIMAP1B WNT7B NUDT4 FAS ABCG1 PDE4D RAI2 FOXC1 PROM2 HLA-DMA DEF6 CLIP4 TMBIM1 PXMP4 CSRP1 ANK3 SELENOW AGFG2 MOB3C TENT5A NPDC1 EDARADD SLC4A11 JUNB TMEM217 KRT19 CTSS CHCHD10 LAMB2 SLC25A28 CAVIN3 CYBA SLC25A12

Column: 41417_2026_1084_MOESM8_ESM.pdf-61-ENSG00000157110; 41417_2026_1084_MOESM8_ESM.pdf-61-RBPMS
Genes (40): DAPK2 PRKCD MBOAT2 AKAP19 PSMB8 TFR2 PCED1B TSKU GAMT SLC2A1 PTAFR B3GNT7 B3GALT4 SGK1 KLHL2 NUDT12 EGLN3 VWA8 LY6E CTSO SYTL3 LURAP1L HNMT CLMB SERPING1 C1orf53 PLEKHH3 RNASET2 ID1 ARL11 GMFG N4BP2L1 SORL1 SLC51A NUDT7 EBF4 KLHDC1 NUDT18 PRSS23 ANXA11

Column: 41417_2026_1084_MOESM8_ESM.pdf-62-ENSG00000196502; 41417_2026_1084_MOESM8_ESM.pdf-62-SULT1A1
Genes (38): ZNF474 PSMB10 METRN CEND1 SRXN1 HOXA1 IL6R SCARB1 TNFSF10 RAB7B PCDHGB7 HLA-A MVP ITM2B G6PD ACP3 C1QTNF3 PRPH2 HSPB9 CTTN DOK4 DPF3 LTO1 CBLN3 SREBF1 ABAT KLRB1 CCDC200 RAB37 GCSAM DYNLT4 AKAP7 SMCO3 IL20RA CRIP1 SLC1A5 DGKA CATSPERE

Column: 41417_2026_1084_MOESM8_ESM.pdf-63-ENSG00000259577; 41417_2026_1084_MOESM8_ESM.pdf-63-CERNA1
Genes (39): SPOCK2 CD74 IRAG2 BCAN ATAD3C TMEM47 OR2A7 SLC12A6 TPM2 RNASE4 LOXL1 NIPAL2 MICALL2 ZFYVE28 POPDC2 GPT GPSM3 APOL3 LPXN KCNIP3 SLC26A8 RNASE1 RAPGEFL1 SMAD3 CTSH PNPLA7 RIN1 SERPINF1 MXRA5 CHDH INPP4B PGF MSRA SH2D4A ANG CORIN CASTOR1 TMIE C8G

Column: 41417_2026_1084_MOESM8_ESM.pdf-64-ENSG00000265972; 41417_2026_1084_MOESM8_ESM.pdf-64-TXNIP
Genes (40): ELMO3 PRG4 ID3 SCART1 LYPD5 ALG1L2 S1PR5 CREB3L1 FSTL3 EVA1C CFH COBLL1 SLC60A1 DGKH LMTK3 BLCAP PRKCB MCC GIMAP2 TFEB RGS9 CD79B TINAGL1 KCNQ1 EML2 HOXD8 ZDHHC2 SEMA4B RCN3 SCD FGD2 MMP24 TGFB1 SELENOP HAAO ASS1 RRAS BST1 LRRN4CL MSMO1

Column: 41417_2026_1084_MOESM8_ESM.pdf-65-ENSG00000236060; 41417_2026_1084_MOESM8_ESM.pdf-65-HSPB1P1
Genes (34): FOS PLD4 IFITM2 SMIM1 DPEP2 DUSP1 VNN2 ZNF296 CDH13 TUBA4A MITF LPCAT4 MYL9 ABCC6 ATP2A3 HMCN2 PCSK5 ANKRD35 EPSTI1 TMEM106A GSR TCIRG1 CLIC5 KMO ATG16L2 CLEC11A CPA5 IL7 B3GNT8 PAPLN TACR2 ANKRD50 SNAI2 TYMP

Column: 41417_2026_1084_MOESM8_ESM.pdf-66-ENSG00000103472; 41417_2026_1084_MOESM8_ESM.pdf-66-RRN3P2
Genes (41): FUCA1 TLR5 GALNT4 CMBL APOBR SMIM22 PLA2G4C AMN FGF1 TTC22 BMERB1 PDLIM4 HOXB3 EPHB6 LY9 SSH3 HCLS1 NME3 BCO2 TMEM229B ASPDH HGF FXYD3 TGFBR3L CLTB ABLIM3 RNF39 LDLRAD4 WNT10B SCPEP1 MYOM1 RHOBTB2 HDC LPAR1 PKDREJ CDHR4 FOLR2 TNFRSF18 PLAG1 SYTL2 VAMP5

Column: 41417_2026_1084_MOESM8_ESM.pdf-67-ENSG00000230943; 41417_2026_1084_MOESM8_ESM.pdf-67-LINC02541
Genes (35): SP140 IL34 POLD4 ATP1B1 TPSG1 SCML4 TBX15 KLHL3 BATF2 FLRT3 BAIAP3 LYZ CATSPER1 FYB1 CEMIP CD38 TPSAB1 CTF1 LRRTM2 EPHX2 AMY2B SNAI3 OLFML3 HAS2 TOR4A ANPEP IGSF21 IFI27L2 SIRPG ARHGEF28 SLC16A7 AMDHD1 PTPRH PSMB9 PDE4A

Column: 41417_2026_1084_MOESM8_ESM.pdf-68-ENSG00000224577
Genes (35): LRRC4 ARHGEF35 DQX1 IFI35 BST2 FOXD2 FMO3 STEAP4 VSIR GPER1 PLCD3 SYTL1 C4A ESPNL VSIG2 HSD17B8 FOXL1 SERPINF2 CLEC2B SAMD9L GPR150 PGAP4 LOC124901449 MROH7 FAM110C HBB GPC1 GRAMD2A C4B FIBCD1 RAB26 ST6GALNAC1 CFD PYROXD2 TNFRSF14

Column: 41417_2026_1084_MOESM8_ESM.pdf-68-LINC01117
Genes (34): PLCD3 ST6GALNAC1 FAM110C GPC1 SAMD9L C4B LRRC4 FOXD2 ARHGEF35 HSD17B8 RAB26 FIBCD1 MROH7 SYTL1 DQX1 GPR150 IFI35 PGAP4 SERPINF2 GRAMD2A VSIR CFD FMO3 HBB C4A PYROXD2 TNFRSF14 BST2 VSIG2 CLEC2B STEAP4 ESPNL FOXL1 GPER1

Column: 41417_2026_1084_MOESM8_ESM.pdf-69-ENSG00000180316; 41417_2026_1084_MOESM8_ESM.pdf-69-PNPLA1
Genes (42): SCGB3A1 GCNT2 GPX3 COPZ2 CBR3 INPP1 GATD3 CELSR1 NPC1L1 CD244 PHEX GCLM SELENBP1 ZNF626 ADM ADAM28 FAM174B HSPB8 LY75 ALS2CL PRSS51 CCL14 RORC MYL3 SIX2 SLC15A2 CR1L LSP1 ANGPTL1 LRG1 CYSRT1 SDR42E1 PLCXD2 MMP11 COLEC10 CDC50B NPNT RASSF6 KAZALD1 SLC15A1 RGN SPINK5

Column: 41417_2026_1084_MOESM8_ESM.pdf-70-ENSG00000079112
Genes (34): ABCC3 BEGAIN AVPI1 HNF4G CLEC12A CXCL17 SLC49A3 TF WARS1 ALDH3B1 IL13RA2 CHD9NB PARP3 INHBE TMEM63C CD22 MISP CGB7 MMP28 INKA1 SACK1E MDGA1 SLC2A9 KRT36 UBA7 VPREB3 MR1 TMEM225B GLI2 ACY3 POU2AF2 EPHX1 ACKR3 SPTA1

Column: 41417_2026_1084_MOESM8_ESM.pdf-70-CDH17
Genes (33): SACK1E TMEM63C MDGA1 CD22 SLC2A9 HNF4G IL13RA2 SLC49A3 WARS1 CXCL17 PARP3 INKA1 GLI2 TF CGB7 POU2AF2 ALDH3B1 ACY3 MR1 UBA7 EPHX1 ABCC3 MISP TMEM225B AVPI1 CLEC12A MMP28 INHBE KRT36 ACKR3 VPREB3 SPTA1 BEGAIN

Column: 41417_2026_1084_MOESM8_ESM.pdf-71-ENSG00000120075
Genes (37): CXCL10 MYO3B PCP2 HSPA1A TMC5 PPP1R3G NPW CD8B SRPX2 SLC47A1 NOVA1 HRCT1 AIM2 GCM1 RASSF9 DBH CRLF2 FAM181B GPR20 RHEX CCDC194 ASPN GPR78 LDB3 CNTN1 DUSP13B VNN1 S100A2 IL2RG BCAS1 C2 S100P CYP3A7 LCN2 MGAM GGT1 FPGT-TNNI3K

Column: 41417_2026_1084_MOESM8_ESM.pdf-71-HOXB5
Genes (36): ASPN FPGT-TNNI3K CD8B LDB3 HRCT1 NPW FAM181B DBH NOVA1 TMC5 GPR78 C2 CNTN1 HSPA1A GCM1 RASSF9 CXCL10 MGAM CRLF2 SRPX2 LCN2 IL2RG CCDC194 AIM2 GPR20 S100A2 SLC47A1 PCP2 BCAS1 VNN1 CYP3A7 GGT1 S100P PPP1R3G RHEX MYO3B

Column: 41417_2026_1084_MOESM8_ESM.pdf-72-ENSG00000233110; 41417_2026_1084_MOESM8_ESM.pdf-72-Unnamed_0
Genes (43): WNT3A ALDOB SIGLEC11 CCL17 PPARGC1A ACHE SLURP1 NRG1 NOS2 CMKLR2 PHYHD1 ATP2C2 KRTAP29-1 SLC7A8 BMP3 CXCL6 TAS1R1 DEGS2 DRC11 FBXO2 CLIC3 INHA CCL18 ORAI3 ETV7 FAM240C OSR1 BNIP5 PLCH2 ERVFRD-1 SRD5A2 COL11A1 WNT5A SUSD5 S100A14 TNFRSF13B S100A3 AXDND1 TNFSF15 DKK1 KIAA0513 CLDN18 ADHFE1

Column: 41417_2026_1084_MOESM8_ESM.pdf-73-ENSG00000197921; 41417_2026_1084_MOESM8_ESM.pdf-73-HES5
Genes (34): GPX2 KLHDC7B ERVV-1 ALDH2 NRG2 FAM228A MUC1 FAM50B ARSJ SACK1C WNT11 PLEKHG7 HLA-F FOXH1 GFAP BPI TMEM37 KRTAP5-10 PINLYP FAM221B PIWIL2 DHRS3 CHL1 LDHD SYNDIG1 TRIM17 GBX2 TLR3 CIMAP1C F2RL2 CCL22 SYT8 DUSP2 GOLGA8R

Column: 41417_2026_1084_MOESM8_ESM.pdf-74-ENSG00000144908; 41417_2026_1084_MOESM8_ESM.pdf-74-ALDH1L1
Genes (36): DUOX2 KCND3 CLCN1 NTF4 PLIN1 TCP11 KRT40 HOXA13 CA12 TH HOXD1 MSLN ZNF365 AKR1C2 SLC25A41 IGSF10 TLR10 GAS2L2 CD69 PAX9 DOK7 CAPN14 CYP3A4 TNFRSF11B STPG4 ENPP6 BCL2L14 MPV17L NWD1 PHYHIP LAMB3 RTP4 TFPI SLC40A1 SLITRK6 NIBAN3

Column: 41417_2026_1084_MOESM8_ESM.pdf-75-ENSG00000244345
Genes (33): EDN2 TMPRSS4 CLEC17A GIPR KCTD16 COXFA4L2 SDCBP2 C4BPB CXCL9 IRX3 GOLGA8N GRP CD19 CDHR5 CYP4X1 ITIH2 NXF3 PTK6 XIRP1 IGFBP6 LGALS9C MB P2RX6 OMD NRG4 CR2 TNNC1 IHH C8orf74 IGF1 KNDC1 MIOX RASL11A

Column: 41417_2026_1084_MOESM8_ESM.pdf-75-Unnamed_0
Genes (34): GRP GIPR CYP4X1 ITIH2 PTK6 LGALS9C NRG4 CLEC17A SEC16B XIRP1 CR2 IGFBP6 IGF1 IHH C8orf74 SDCBP2 TNNC1 C4BPB GOLGA8N IRX3 EDN2 COXFA4L2 CD19 CXCL9 RASL11A MB KNDC1 TMPRSS4 P2RX6 OMD MIOX NXF3 KCTD16 CDHR5

Column: 41417_2026_1084_MOESM8_ESM.pdf-76-ENSG00000258647; 41417_2026_1084_MOESM8_ESM.pdf-76-LINC00930
Genes (40): GABRE PPP1R14D ISL1 ADGRE1 TBX6 SLC47A2 LRRC31 ABCC2 MEP1A PHACTR3 LOXL4 SERPIND1 ERVV-2 PROC ENTPD3 ACE2 MYBPHL INSYN1 BAALC TSGA10IP GPD1 ADH4 ABCA10 LPA CCDC60 HYAL1 ITIH1 NOS1 EPHX3 KRABD1 CYP4F12 CLU LEFTY1 AADAC IL40 CD40 VSIG1 ADGRG7 MS4A1 KCNH4

Column: 41417_2026_1084_MOESM8_ESM.pdf-77-ENSG00000165682; 41417_2026_1084_MOESM8_ESM.pdf-77-CLEC1B
Genes (35): LHFPL4 ATOH8 GDPD2 CDC42EP5 FGFR3 NAT8 BLK PLAC8 BMP7 CAPN9 UGT2B28 ANGPTL7 NKX2-3 C4BPA MIA UGT1A9 HOXB6 OSGIN1 PCSK9 CCL5 CIDEA PI16 TFF3 SFTA2 KLRF1 SPP1 ZNF683 ABCB11 EPS8L3 CREG2 AKR1C4 CYP24A1 SPIB MAB21L3 STYXL2

Column: 41417_2026_1084_MOESM8_ESM.pdf-78-ENSG00000106541; 41417_2026_1084_MOESM8_ESM.pdf-78-AGR2
Genes (35): CYP3A5 ALOX15B FCRL1 MUC5AC CHRNA9 ZNF662 HHIPL2 CDSN CEACAM6 ABO SFTPA2 IL33 PTPRQ PKDCC KRT84 PADI3 CA1 UBD BTBD16 TREH CCND1 ANKUB1 LTF ADAM23 EXOC3L4 BRINP1 CNR2 MST1R KRT31 TG AGT KRT15 DDO HOXB2 CRISP3

Column: 41417_2026_1084_MOESM8_ESM.pdf-79-ENSG00000091831; 41417_2026_1084_MOESM8_ESM.pdf-79-ESR1
Genes (32): VWA5B1 LGALS7 JAKMIP3 M1AP PROK1 RPTN AFP OR2I1 RPE65 SLC5A5 IL31RA MUC16 SMOC1 PNLDC1 SLC10A1 TSPAN1 DEUP1 PDE4C VILL LBP PON3 SLC46A2 PPM1N SULT1C2 IL17REL HNF4A REN FCER2 PRSS33 SLC30A10 GSTA1 HGD

Column: 41417_2026_1084_MOESM8_ESM.pdf-80-ENSG00000241935; 41417_2026_1084_MOESM8_ESM.pdf-80-HOGA1
Genes (37): LYPD2 SHH HTR3E ZG16B SLC39A2 PIWIL1 CHP2 MUC3A PZP MUCL1 AMTN CGB3 SLC6A14 MYEOV MMP13 CFHR1 HEPHL1 CYP2W1 LRRC38 CGB8 CPA6 PLEKHS1 CYP4F3 TFF2 CRNN DEFB1 TCL1A CILP HKDC1 MUC4 NPAP1 ENTPD8 KRT4 GJB1 SLC7A11 CYP4F11 HP

Column: 41417_2026_1084_MOESM8_ESM.pdf-81-ENSG00000138109; 41417_2026_1084_MOESM8_ESM.pdf-81-CYP2C9
Genes (37): DMBT1 NKX2-8 IDO1 PRSS2 ANKRD2 DUOXA2 CAPN8 BCL2L15 ANXA10 HOXB1 LDLRAD1 B4GALNT2 TMPRSS11D PCP4L1 NNAT DAPL1 SPOCD1 REG4 MUC21 FCAMR AKR1C1 DHRS9 NKX2-1 SOST CRTAC1 HSPB3 PLA2G10 CST4 SPINK7 TSPAN7 CGA SLC34A2 FABP4 LGALS7B CGB5 CEACAM7 MOGAT2

Column: 41417_2026_1084_MOESM8_ESM.pdf-82-ENSG00000159182; 41417_2026_1084_MOESM8_ESM.pdf-82-PRAC1
Genes (38): TSPAN8 OLFM4 SPDEF AKR1B10 TRIM31 CP GCNT3 CEACAM5 GC FDCSP UGT1A8 MYBPC1 LGALS4 SPINK6 VIL1 FABP1 ADH7 GKN1 RXFP4 TCN1 BPIFA2 CCDC190 PHGR1 PRSS1 ABCA4 MUC13 FER1L6 CTSE ALDH3A1 AGR3 SSTR5 ERN2 SERPINB11 BPIFB1 BPIFA1 CES1 TFF1 CLEC2A

Column: 41417_2026_1084_MOESM11_ESM.xlsx-Table_S4_-_Overlapping_DE_genes-Table_S4_-_Differential_gene_expression_analysis_of_RP-6306_resistant_bladder_cancer_cell_lines
Genes (551): SDC2 COL6A2 CBX2 SLC35F2 UBE2Q2 PACSIN3 CEP112 ITGB1 PMP22 SPEG ZNF512 SPRED1 FOXK2 MYO9B ADD1 KIF13B SARM1 TOP1MT HDAC11 TMSB10 XYLT1 KDM3A CBX1 CAD BIN1 ZNF630 RADIL ANKS6 CNIH3 MIMS2 CD302 TMEM59L DKK3 C17orf75 BNC2 DNAJB2 NRP2 PAK1 MYH10 TBX2 THBS2 FNDC4 HOMER3 NELL2 DENND2A HNRNPUL1 EXT2 DUOX1 LHPP HDAC6 MAGEH1 HGS RIC8A FOXP4 TNIK TUT4 C2orf68 FLCN STRADB SLC22A3 ENPP1 INPPL1 SLC25A30 ARL4C SMAD9 B4GALNT4 TCF4 MLPH CCNB3 TAGLN TMEM216 NONO INPP5F CCDC40 PARD6G AAMP ZNF71 RUNX1 TBC1D16 SLC27A1 RABGAP1 BACE1 THAP4 PLPP4 LTBP2 TMEM98 MAST2 CDK5R1 CHID1 H6PD ITSN2 PPARD KDM4A CD274 STAU2 WIPF1 TEX261 AP2B1 USP47 SLC45A3 GRIPAP1 DOP1B JPT1 LANCL3 MYBL1 KCTD2 BRSK2 GPR155 ATG13 TTC21B BEND7 CKAP2L PSD4 NCKAP1 FRMPD4 FBXO41 FN1 SAP30BP SYDE1 SHROOM2 SVIL MAGED2 PHETA1 PAPPA UBASH3B MXRA7 MED12 CNKSR2 ZBED1 ACADSB SYT14 SORBS1 HADHB STX3 NRIP3 GIT1 ARHGEF1 FOSL1 SF3B1 COL13A1 HIPK3 GDAP1 FOXF2 RNPEPL1 FRS3 GPSM1 IFT46 LIG3 CTNNBIP1 CARM1 ARMCX4 TCEAL4 LPIN1 KLF12 PEA15 MMP11 ZNF652 TIAM1 MECOM TBCB CASKIN2 ZNF250 MAPKAP1 PKIG JDP2 SZRD1 FAM168B COL6A3 ITM2C SMARCD2 ARHGAP39 INSYN2B RIMS3 SIRPA SERPINE1 PTPRF PRKRA NAV1 GAREM2 AKT2 NCK2 KIF3C CD200 ZNF22 HOXC6 ATP2A3 RAC3 MAOB YPEL1 ADAMTS7 NCOA1 PPP1R26 TBX3 PRNP DYSF XDH ERICH5 CAMK2G VAT1 E2F5 RGL2 PKIA RNF2 DEAF1 VEPH1 FAXC MID1 NRCAM ETV1 PTPRB ILK ATXN7L3 SNRNP200 ZDBF2 VSTM2L TET3 FARP1 PPP1R9B INVS CENPO IFNGR2 DDX6 ACTR1B ANXA5 SGK3 ZNF358 MLLT11 KIF21B PROS1 CYB561D1 UNC45A ADAM19 POGK KDM6A REPS2 JAM2 EGFL7 ARHGAP1 GIGYF2 CHRDL1 WEE1 GPR161 NUMA1 LYPD1 ATF2 UBA1 RAD51D TOP2B RNF144A PGM2L1 ZFYVE9 STARD10 DRAXIN MCM4 TSEN34 ANO7 AMOTL1 KDM5C C5 ASNSD1 AMBRA1 ARSD LMO7 SMG6 TMEM54 OBSL1 POLE4 MVB12B PARVA EVC TMOD2 CYTH1 IFT172 FASN CEP131 MAP4K4 RNF150 SEMA7A NRBP1 LIG1 COPB1 SNAI2 EIF2AK4 RAB34 SLIT2 SPRED2 LRP3 CPQ ZEB2 RNF19A SCRN3 TRIM44 TRIB2 RSAD1 UBE2E3 EIF4G2 NEFL KIAA1549 NIPAL2 PPM1M NEK3 EPHA5 SYMPK CCDC92 ARHGAP35 KALRN PLEKHA6 LAPTM4B FGD1 PAFAH1B3 CYBC1 SYNE1 TEAD2 ETV4 MAPT L1CAM ECI2 ANKRD28 TYW5 SLC22A1 GDNF PRR36 TNFSF12 NTAQ1 LDOC1 DIXDC1 B4GALT3 PIP4K2B AXL HEATR5B ARHGAP29 CNRIP1 FABP5 P2RY6 SIRT3 PACS1 USP11 RAB10 ADAMTS15 TTC3 CORO2B SLC16A2 ADORA2B MAMDC2 TCF12 SLC4A3 GAA CYP27A1 KCNH1 CTSC AGO1 EEIG2 PCBP4 GPC4 CEMIP TPP1 BAHCC1 D2HGDH MFAP2 ACP6 SIM2 CHN1 KIF5C GPRIN2 FRMD5 FCHSD2 CHD7 C11orf68 TAB3 SMC3 ASAP3 PAPSS1 CCDC120 ZMYM4 GEM SMIM29 CYP7B1 HHAT MGST3 TRIM3 MAGEE1 UBTD1 CCDC97 HOXD8 SHC3 TSPAN14 KLF7 CHMP3 PTGFR CTPS2 ZNF438 TESK1 AKT3 FAH RIPK2 WHRN CTHRC1 IL31RA RTKN TNC IGSF3 MTA2 COL18A1 PHF21A PLCD1 NPC2 ATP13A2 NARF CTNNB1 MOXD1 EHD3 MSI1 CWC22 ITGA3 RXRB OCIAD2 AP2A1 PTX3 AASS G0S2 PCDH9 CARD11 STARD3 LBH CMTM7 CRY2 SAT2 PPM1F MAPK8IP1 PDZD4 ILF3 TTL SLC38A10 FLNA SRSF12 SH3GL3 SLC16A13 POMGNT1 MMP16 TTC27 MSANTD3 SESTD1 CDK16 SOCS7 UBXN2A ULK2 AGAP1 USP40 NCKAP5 SSB APP BTBD2 SEMA4F LOXL1 MAP3K2 PPP1R21 PCSK1N KIDINS220 AFDN LRRC41 PRKX APLP1 GAMT C3orf18 MAGED1 GSN GORASP2 SORD ZDHHC1 PTPN18 RAB3B MYH15 ACADVL WTIP TMEM200A RFNG TRHDE SCML2 KLHL23 DCAF4 KIAA1549L POLB IL11 DOCK7 DYNC1I2 ZBTB12 RORB MCRIP1 OSBPL5 PPM1E TRIM6 NFYA SNX25 GALNT14 VIM BCAS4 AGPS IMMT GPAT4 DIP2C FBXL2 GLT8D2 FHOD3 SRPX GPR153 UNC119 MAML2 SNPH ABI2 MAP2K6 MARK4 PWWP3B EXOC7 CNPPD1 RAB38 SAMD11 DYNLT3 LRRC45 UBXN1 FRMD4A RNF182 FHL2 ICA1L PNKD RGS4 SP3 LCP1 RTN2 LRP12 IFT70A RAB11FIP5 DPYSL2 MTCL2 C5orf46 MYO1C CDCA7 ZFPM2 DCBLD2 CLNS1A ASB9 EIF4EBP1 HOXB9 SEPTIN6 CIB2 SELENON LGALS3BP NFATC4 HOXB8 IL17RD TP53INP1 RFX2

Column: 41417_2026_1084_MOESM11_ESM.xlsx-Table_S4_-_Overlapping_DE_genes-Unnamed_8
Genes (620): BICDL1 LRRC42 UBE2B NSMCE2 MAT2B TMEM167A DIMT1 HSPB1 MLKL SLC16A12 KRR1 EARS2 LY6E ZC3H7A ARAP3 LPCAT3 PSMC2 FBLN1 UPP1 NDUFAB1 EIF2S1 DNAJA2 RPS23 RECQL COL4A6 UBE2H LCMT1 FICD CLINT1 CDR2 CCNH CEP120 CADPS2 KIF2A CENPK EHF AFG2B ZFYVE16 GJA1 AFF4 COQ7 PSMD7 RLIG1 SLU7 CDC50A SMAD6 HMGCR SAMD9 ERAP2 CDC42BPG ZMAT2 HSPA4 NUDCD2 HR C5orf22 MIGA1 MRPL47 TYMS MTX3 UTP15 LNX2 ISOC1 HPSE TRAFD1 MAN2A1 PCDH7 EGR1 ELF3 SLC16A6 ALG1 DNTTIP2 SAR1B GBP6 APBB3 CFD HSPA9 TAF7 GNE GTPBP10 CNOT1 DPYSL3 ITGB8 IARS2 ELL2 POLR1F RPL37 EIF4B KCTD10 PDE4D IGFBP6 CEP20 PPP2CA DUSP9 NHERF2 AQP3 CFDP1 SF3B3 ARL6IP1 MFN1 POLK NUBP2 CAV2 CCDC125 GSE1 SPOCK1 EIF2B5 MYL6 PTGES SREBF2 IL1R1 SLC25A40 MARVELD2 C3 CNIH1 BUD23 NSMCE1 FOXA1 UBN1 PAM ENOSF1 CKB MARCHF3 NDRG1 SEC24A PLS1 ASS1 HRH1 BLCAP ARRDC3 ODC1 GSPT1 DCTPP1 KCND2 CYP1A1 SMIM15 PLXNB2 TMX1 SH2D4A ATP13A3 WNT5A RTN4R MEIS2 LITAF ERI1 PDXDC1 MICB HSD17B11 FEM1C TRIM29 FUT1 UQCRQ PGP LRP5 PIM1 SSBP1 GLYR1 ST14 AP3B1 IL6ST TENT5A ALDOA MCCC2 SDC4 TAF9 ATP1B3 ATXN7L1 LEPR PDLIM1 CSTB KEAP1 CWC27 PWWP2A CETN3 RNPS1 MON1B CALU FAABTP CFAP263 HSD17B4 SEPTIN8 LGMN GTF2IRD1 KLF13 HARS1 CRACR2B TRAP1 MTUS1 CMIP LYRM7 TUFM MRPS27 SACK1H TBL3 PCDH1 RBM27 SCCPDH ARHGAP5 SREK1IP1 PLEK2 UTP4 DUS2 RAD17 DNAJC2 PPDPF ARPC3 KIAA0930 OSBP2 ABHD5 RANBP10 NFATC2IP JAG2 INO80C NDUFA12 PERP NEDD1 ERAP1 MRRF BTF3 MAPRE1 MAP10 LPCAT2 CHCHD10 HYCC1 CSNK1A1 DHX29 BTG3 DCTN5 PMM2 TFPI2 RANBP17 SLC29A2 OCLN LNPEP GNAI1 RASSF5 MAP1LC3B BTG1 TNIP1 RAB8B BCKDHB MTREX KLHDC10 SNRPF COX4I1 RPS14 CCNJL HM13 ANXA3 ERI2 ANXA11 DDIT4L FZD1 ADRB2 CPPED1 TRIM23 TBC1D10A MACROH2A1 PCDHB13 CRISPLD2 ETF1 CDK7 PPWD1 ALDH1A3 PRELID3B NACA MYL12B IGFBP4 PSMA3 C6orf132 ZCCHC10 ENC1 PANK3 SPIRE1 CTSA GLCCI1 LARP1 WDR55 POLR2C GABARAPL2 DIAPH1 BET1 PLXDC2 SND1 RPS21 HNMT CASZ1 MIER3 STEAP4 MSH3 MAFK TSPAN15 CD55 ZNF385A HSPA1B SRA1 POLR2H YWHAB NSA2 SLC35A4 RAC1 TCN2 MTG2 RPL4 TXNDC11 GFM2 ITFG1 RSBN1L NOM1 CYB5A PTPN11 OGFOD1 JPT2 CMC2 TMPRSS2 ARHGAP17 JADE2 ZNF598 SPAG17 PHAX PPL CHD1 SNRNP25 CLDN7 MEST TFRC NAA25 KARS1 CTNNA1 KIF22 XPO6 SLC44A2 GOT2 IL7R TMEM208 OSER1 NIPAL3 TEAD4 LCN2 SYCP2 IPO8 IK GPAT3 RPL32 OGFR DNAJA3 KIF21A AREG SLC12A4 TAPBPL ATP1B1 DDX46 PHTF2 CCNG1 ETS2 MSX2 LAMA5 TRIM36 RPL29 L2HGDH RPL13 RARG ARL6IP5 SAT1 KLF4 KCNK1 JAG1 FCHO2 ISYNA1 ERBIN MVD DIO2 FAM13B C5orf24 RIOK2 STEAP2 ITGB7 TP63 ZCRB1 GPBP1 ZCCHC9 TMEM209 CCP110 ATG7 CITED2 ATP5F1E WWC1 COL12A1 LDLR SLC29A1 MRPL22 TTC1 CASP4 GPRC5B TNFAIP2 ELOB TPCN1 PITX1 ITGA2 SKIC3 SLC43A2 YWHAG SLC37A1 CLDN1 SLC36A1 WFDC2 STX11 ZSWIM6 CNOT8 CCNF C5orf15 POLR3E GGA2 F3 UGDH LARS1 NDUFA5 CYP2S1 SLPI RARS1 GPRC5A TMEM165 BCAT2 SRRM2 SIL1 DAZAP2 PAPSS2 UQCRC2 EZH2 SLC7A6 HMGXB3 MCC IQCK KREMEN1 P3H2 TOB1 TMEM184A NUP37 RPS15A NCOA7 CIAPIN1 MOCS2 BBLN NDUFAF2 TRAPPC13 FA2H PRRC1 STARD4 FAM174A YTHDC2 DMXL1 COQ9 IKBIP ATG12 CSNK1G3 MYO1E ATG10 PGGT1B RPL6 DIPK2A HIF1A SEMA3A SLF1 ARSK MPV17L2 VAPA TCERG1 TMTC2 RFWD3 BPGM PIM3 ATP6V0D1 LDAF1 CENPH GNG4 H2AJ AKR1B1 RPL35A COQ2 SNX2 CRYBG2 SNX18 SREK1 HAGH ERCC8 KCNK5 TNFRSF1B C1orf116 ATP6V0A1 SLC30A5 COPZ1 KGD4 MCU TOP1 MGST1 ZNF622 THG1L MAP3K5 SLCO4A1 NDUFB10 CAST MB21D2 NUBP1 SNX24 CDH1 GAREM1 RSL1D1 CYCS IRX3 GALNT1 STRA6 RPGRIP1L MIPEP TP53I11 VPS29 COX7C FTO LIMA1 PTCD2 SLC27A2 UNKL CYP1B1 DUSP5 TERF2 SLC12A2 TUFT1 ALG3 COX7B HEXB FKBP5 TMEM171 YIPF5 SRFBP1 MST1R SYBU RIPK4 NOMO1 ACTR3B ASAH1 ADAM8 P4HTM LOXL4 WNT7B CENPN XPNPEP3 AFG3L2 ANK1 GIN1 PA2G4 TCF7 NUDT12 RAB31 LSM8 STMP1 PLCD3 ZFP36 NDUFS4 UBLCP1 RBM22 DNTTIP1 BIRC3 MBOAT1 PCNA GOLT1B PLCG2 IPO11 AGGF1 HSP90B1 PSMG2 SLC38A2 NECTIN4 APRT CERT1 PCYT1A STING1 SAV1 ARID3A SLC16A7 DNAH5 UBE2I SEH1L ARL1 PFDN4 SLC38A1 RRN3 CCT6A CD9 MFN2 WBP11 GLMN TM4SF1 FH SAA1 RFC5 NAP1L1 G3BP1 SCNN1A MFAP3 PNP RBP4 SLC2A13 DRC10 NDFIP1 GLTP REEP5 TES ECI1 CBFB SLC31A2 CDC42SE2 TYW3 USP14 PDPK1 OSMR ABCG1 PSMB7 ADGRL1 ADGRF1 TBC1D10B CYB5B RBL2

Column: 41417_2026_1084_MOESM14_ESM.docx-0-Gene
Genes (17): GAPDH DBF4 MOCS3 ZNF48 DDX27 AURKA NAT10 FOXM1 CENPE AURKB CCNE2 PLK1 RPS18 CCNB1 BUB1 CCNE1 CDC45
